Paper: PMC4797308
Gene lists read by software from the paper's tables and supplementary files (Rummagene). Names were converted to human gene symbols, whatever the organism studied; row order is not kept.

Column: gkw088.nxml--Gene_name_for_RT-PCR
Caption: RPMI 1640 medium, supplemented with 10% fetal bovine serum (FBS) (HyClone) and antibiotic/antimycotic at **3**  Primers used in the RT-PCR validation studies. Refer to Material and Methods for siRNAs and primers not included in this tableVKORC1WNK4ARHGAP4Stat2AP1G2Human CDK2TARS2SH2B1TRPT1TFR2CTTNsiRNA for αCPs (Figure 1B)αCP1/2-3CTRL-3
Genes (9): VKORC1, ARHGAP4, TARS2, SH2B1, TFR2, WNK4, TRPT1, CTTN, AP1G2
